Paper: PMC8222265
Gene lists read by software from the paper's tables and supplementary files (Rummagene). Names were converted to human gene symbols, whatever the organism studied; row order is not kept.

Column: 41467_2021_24198_MOESM13_ESM.xlsx-Supplementary_Figure_1B-Figure
Genes (7): TMCC2, MDM2, ESR1, GAPDH, EIF4A1, MAP3K13, CDK4

Column: 41467_2021_24198_MOESM13_ESM.xlsx-Supplementary_Figure_10B-Figure
Genes (13): JUNB, BATF3, MAFG, ATF3, FOSB, BATF2, MAFF, JUN, FOSL1, FOS, MAFA, ATF2, MAFB
